Paper: PMC13506285
Source: Rummagene, which extracts columns of genes from supplementary tables. Genes are given as human symbols even where the study used another organism, and not in the table's order.

Column: v1.xml-Table_4-Driver_genes
Genes (8): ALK, BRAF, EGFR, ERBB2, KRAS, MET, RET, ROS1
